Gene lists read by software from the paper's tables and supplementary files (Rummagene). Names were converted to human gene symbols, whatever the organism studied; row order is not kept.

Genes (1628): A4GALT, A4GNT, AAGAB, AAK1, AAMDC, AARS1, AARSD1, ABCA1, ABCB9, ABCC2, ABCG5, ABCG8, ABHD10, ABHD16B, ABHD17C, ABI2, ABO, ACAD10, ACAP1, ACAT1, ACER2, ACOT2, ACOT4, ACOT6, ACP2, ACSS2, ACTL10, ACTR10, ACTRT3, ACYP1, ACYP2, ADAM15, ADAMTS13, ADAMTS7, ADAMTSL2, ADAMTSL4, ADAP1, ADCY7, ADM, AFMID, AGAP5, AGO2, AGPAT4, AGPS, AHCY, AHSG, AIDA, AKAP13, AKAP5, AKAP6, AKT3, ALDH2, ALOXE3, AMIGO3, AMT, AMZ1, ANGPTL4, ANKRD13B, ANKRD6, ANTKMT, ANXA4, ANXA9, AOC1, AOPEP, AP1M2, AP4B1, AP5B1, APEH, APOA1, APOA2, APOA5, APOB, APOBR, APOC1, APOE, APOL3, AQP11, ARFGAP1, ARFGAP2, ARFRP1, ARHGAP1, ARHGAP10, ARHGAP15, ARHGAP27, ARHGAP42, ARHGEF12, ARHGEF15, ARHGEF26, ARHGEF28, ARID1A, ARID4A, ARL13B, ARL14, ARL17B, ARL6IP4, ARLN, ARMC8, ARMH1, ARMH3, ARMS2, ARNT, ARSA, ARVCF, AS3MT, ASAH1, ASB13, ASH1L, ASPNAT, ASZ1, ATG13, ATG4D, ATIC, ATM, ATOX1, ATP1B1, ATP2A1, ATP2B1, ATP5F1B, ATP5MC1, ATP5MF, ATP6V0A1, ATP8B4, ATPAF2, ATXN1, ATXN2, ATXN2L, ATXN7, ATXN7L2, AURKB, AXL, B3GNT8, B9D2, BAIAP2L2, BAMBI, BANP, BAZ2A, BBS7, BCAM, BCAP29, BCAR1, BCAS3, BCKDHA, BCL2L15, BCL7C, BEST3, BEST4, BET1L, BFAR, BGLAP, BHLHE41, BICRA, BLTP3A, BLZF1, BMAL1, BMP1, BNIP1, BOLL, BORCS6, BORCS7, BRAP, BRCA1, BRD3, BRD8, BROX, BSN, BTBD16, BTBD19, BUD13, C11orf65, C12orf43, C16orf86, C18orf54, C19orf38, C1GALT1, C1QTNF4, C1S, C1orf167, C1orf185, C1orf54, C20orf173, C2orf68, C2orf69, C3orf22, C3orf80, C5, C6orf163, C9orf43, CABIN1, CACFD1, CACNB2, CALCRL, CAMK2D, CAMK2G, CAMKV, CAMP, CAND2, CARF, CARM1, CARMIL2, CASQ2, CASTOR1, CASZ1, CATSPER2, CATSPERB, CAV1, CAV2, CAVIN1, CAVIN4, CBX1, CBX5, CCDC117, CCDC141, CCDC181, CCDC62, CCDC78, CCDC88C, CCDC92, CCDC97, CCNA2, CCT2, CD248, CD93, CDA, CDC123, CDC23, CDC25A, CDC25C, CDH13, CDHR4, CDK12, CDK2AP1, CDK3, CDK6, CDKN1A, CDKN1B, CDKN2A, CDKN2B, CDKN2C, CDKN2D, CDV3, CELF1, CELF3, CELSR2, CENPQ, CENPW, CEP250, CEP68, CEP70, CEP85L, CERS2, CETP, CFAP184, CFAP410, CFAP58, CFDP1, CFL2, CFTR, CGA, CHAC2, CHAF1A, CHCHD1, CHD1L, CHD3, CHKB, CHMP3, CHPT1, CHST13, CHST6, CHTF8, CHURC1, CIART, CIMAP1A, CIMAP1B, CIMIP6, CIRSR, CISD2, CKAP5, CKS1B, CLCN6, CLEC18A, CLIP1, CLN3, CLNS1A, CLPTM1L, CLUL1, CMIP, CMTM5, CNEP1R1, CNNM2, CNRIP1, COASY, COG4, COG5, COG8, COL17A1, COL4A1, COL4A2, COPS4, COPZ1, COQ5, CORO6, COX15, COX6A1, CPEB4, CPLX4, CPNE1, CPSF4, CPT1B, CREB5, CREBRF, CRHR1, CRIM1, CRK, CSNK1G3, CSTPP1, CTAGE1, CTC1, CTCF, CTF1, CTPS1, CTRB1, CTRB2, CTSH, CTSK, CTSS, CUEDC2, CUL4A, CUL5, CUTC, CUX2, CWH43, CXXC5, CYB561D1, CYB5B, CYB5D1, CYP17A1, CYP20A1, CYP26A1, CYP27C1, CYP2C18, CYP46A1, CYP4V2, CYTH1, DAG1, DAGLB, DBH, DCAF12, DCAF4, DCBLD1, DCHS2, DCLRE1B, DCST1, DCST2, DCUN1D4, DDB2, DDX19A, DDX19B, DDX6, DEFB125, DEK, DGKZ, DHFR2, DHODH, DHX36, DHX38, DHX40, DHX58, DIDO1, DIS3, DLST, DMAC2, DMPK, DMRT1, DMWD, DNAH10, DNAH2, DNAJC5, DNAL1, DNASE1, DNM2, DNMT3A, DOCK9, DOK2, DOK3, DOT1L, DPF3, DPH1, DPT, DRC3, DRC4, DRC9, DRG2, DSN1, DTX2, DUS2, DUS4L, DUSP13B, DYNAP, DYNLL1, DYNLRB1, DYNLT4, E2F2, ECH1, ECM1, EDC4, EDEM2, EDNRA, EEF1A2, EFNA4, EGR1, EHBP1, EHD4, EIF2B2, EIF2S2, EIF5A, EIF6, ELAC1, ELAVL2, ELL3, ELOVL3, EMILIN3, EML1, ENG, ENOSF1, ENPEP, ENSA, ENTPD7, EPC1, EPHA3, EPOR, EPS15, ERAP2, ERBB2, ERBB4, ERCC3, ERGIC3, ERICH4, ERLEC1, ERP29, ESR2, ESRP1, ESYT3, EVPL, EVX2, EXOSC5, EXOSC6, EXOSC9, EXPH5, F10, F11, F12, F2, F2RL1, F2RL3, F5, F7, FA2H, FABP2, FADS1, FADS2, FADS3, FAIM, FAM107B, FAM117B, FAM13B, FAM149A, FAM168A, FAM177B, FAM180B, FAM221A, FAM43B, FAM53C, FANCC, FBF1, FBN2, FBRSL1, FBXL19, FBXO32, FBXO46, FCER1G, FCF1, FCGR2A, FCHO1, FCSK, FEN1, FER, FES, FEZ2, FGA, FGB, FGD5, FGD6, FGF17, FGF21, FGF5, FGF8, FGG, FGL1, FHL3, FHL5, FIRRM, FKBP7, FLI1, FLT1, FN1, FNDC11, FNDC3B, FNTB, FOXA3, FOXC1, FOXC2, FOXL1, FOXP2, FOXQ1, FRMD4B, FRMD5, FRYL, FSBP, FTO, FURIN, FUT1, FUT2, G3BP1, GAB1, GAB4, GAL3ST4, GALNT2, GALNT4, GATA2, GATC, GBF1, GBGT1, GCK, GDF15, GDF5, GDI2, GDPD5, GEN1, GET4, GFI1B, GFOD2, GFRA3, GGCX, GGT7, GHDC, GHRH, GID4, GIGYF2, GIP, GIPR, GIT1, GJA5, GJA8, GJB7, GLG1, GLRA1, GLYR1, GMCL1, GMDS, GMEB2, GMPPB, GNA12, GNAI3, GNAT1, GNB4, GOLGA6A, GOLPH3L, GOPC, GP6, GPATCH3, GPC2, GPN2, GPR146, GPR149, GPR155, GPR160, GPR22, GPR37, GPR75, GPR84, GPS2, GPX1, GPX2, GRB7, GRK5, GRPEL1, GSDMA, GSDMB, GSPT1, GSS, GSTO1, GSTO2, GSTT2B, GTF2I, GTF2IRD2, GUCY1A1, GUCY1B1, GXYLT2, GYPC, H3-3B, HAGHL, HAND2, HAS3, HAUS3, HBB, HBD, HBP1, HCN4, HDDC2, HDGFL1, HEATR3, HEATR4, HECTD4, HELLS, HELZ2, HERC1, HES7, HGFAC, HHEX, HHIPL1, HHIPL2, HIC1, HIP1R, HIPK1, HIPK3, HIVEP2, HMBS, HMGCR, HMGXB4, HNF1A, HNRNPA0, HNRNPA1, HNRNPR, HNRNPUL1, HORMAD1, HOXD11, HOXD12, HOXD13, HP, HPR, HPS6, HSD17B12, HSD17B6, HSD3B7, HSF2BP, HSF5, HSP90B1, HSPA4, HSPB9, HTRA1, HYOU1, ICA1L, IFI35, IFITM5, IFT38, IFT70B, IFT80, IGF1R, IGF2BP1, IGF2R, IL25, IL27, IL34, IL40, IL6R, ILF3, ILRUN, INA, ING1, INKA1, INO80, INPP5B, INTS4, IP6K1, IP6K2, IPO9, IRAK1BP1, IREB2, IRF5, ITCH, ITPKA, ITPR2, ITPRIP, IVNS1ABP, IWS1, IZUMO1, JCAD, JMJD1C, JMJD7, KALRN, KANK2, KANSL1, KAT2A, KAT5, KBTBD4, KBTBD6, KBTBD7, KCND3, KCNH2, KCNIP2, KCNJ13, KCNJ5, KCNK5, KCNN2, KCNN3, KDF1, KDM3A, KDM3B, KDM4B, KDM6B, KIAA0040, KIAA1755, KIF20A, KIF2C, KIF3C, KIFAP3, KITLG, KLHDC7B, KLHL3, KLHL35, KLKB1, KMT5A, KNG1, KNTC1, KPNA4, KRI1, L3MBTL3, LAMP1, LAMTOR2, LAMTOR4, LAMTOR5, LAT, LDLR, LHX3, LIME1, LIMS2, LIN54, LINGO4, LIPA, LIPC, LKAAEAR1, LMF2, LMLN, LMOD1, LMOD2, LNPEP, LONP2, LOX, LOXL1, LOXL4, LPA, LPCAT1, LPIN3, LPL, LRCH1, LRP4, LRRC10, LRRC25, LRRC31, LRRC34, LRRC37A, LRRC66, LRRIQ4, LTK, LYRM4, MAD2L1, MADD, MAFF, MAGI3, MAIP1, MAMSTR, MAN2A2, MANEAL, MAP1LC3A, MAP1S, MAP2, MAP3K11, MAP3K2, MAPK8IP2, MAPKAPK5, MAPKBP1, MAPT, MARCHF1, MARK3, MARS2, MAT2A, MATR3, MAX, MBD2, MBTD1, MCF2L, MCL1, MCM4, MECOM, MED1, MED18, MED22, MEF2D, MEPCE, METRN, METTL16, METTL18, METTL3, MEX3C, MFN1, MGA, MGAT3, MIA3, MIDEAS, MIEN1, MIOX, MLH3, MLKL, MLLT10, MLX, MMP12, MMP24, MMP3, MNS1, MOB4, MON1A, MORF4L1, MORN1, MPHOSPH6, MPHOSPH9, MPST, MRAS, MROH8, MRPL38, MRPS21, MSL2, MSS51, MST1, MST1R, MSTO1, MTAP, MTCH2, MTCL1, MTCL2, MTHFD1, MTHFR, MTRFR, MTUS2, MXD1, MXD4, MYBPC3, MYBPHL, MYH11, MYH6, MYH7, MYH7B, MYL2, MYMK, MYNN, MYO15A, MYO18B, MYO1C, MYO1F, MYO7B, MYO9B, MYOCD, MYOG, MYOT, MYOZ1, MYOZ2, MYRF, MYT1, NAA25, NAA38, NACA, NAF1, NAGLU, NAT2, NAV1, NAV2, NBEA, NBEAL1, NBR1, NCAPG2, NCAPH2, NCK1, NCOA6, NCOR2, NDRG3, NDST2, NDUFA12, NDUFAF6, NDUFAF7, NDUFS3, NECTIN2, NEFH, NEK6, NEK9, NEO1, NEURL1, NEURL4, NEUROD2, NEUROG3, NFAT5, NFATC2IP, NFATC3, NFE2, NFKB2, NFS1, NFYC, NICN1, NIP7, NIPSNAP1, NKX2-3, NKX2-5, NLRC3, NLRP6, NME2, NME5, NME7, NME9, NMS, NOA1, NOLC1, NOS3, NPAT, NPBWR2, NPC1, NPIPB6, NPM2, NPM3, NPPB, NPY1R, NPY5R, NR0B2, NR1H3, NR2C1, NR3C1, NRAP, NRBF2, NRN1L, NRP1, NSF, NSRP1, NSUN3, NT5C2, NT5DC2, NTAN1, NTMT2, NUCKS1, NUCLEOLIN, NUDC, NUMB, NYAP1, NYNRIN, OASL, OBP2B, OCIAD1, OCIAD2, OGA, OGFOD2, OIT3, OLFML3, OPRL1, OR4B1, OR51V1, OR5AP2, OR5T1, OR8J1, OR8K1, OR8U1, OR8U3, ORAI3, ORMDL3, OSM, OVCA2, OVOL1, PABPC4, PACSIN3, PAFAH1B1, PAIP2, PAPLN, PAPOLA, PARD6G, PARN, PARP1, PBXIP1, PCCB, PCGF6, PCID2, PCM1, PCNX3, PCSK9, PDCD2, PDE1A, PDE3A, PDE5A, PDE8A, PDF, PDIA3, PDLIM7, PDPR, PDS5B, PEG3, PER1, PEX26, PFAS, PGAP3, PGF, PGGHG, PGP, PGPEP1, PHACTR1, PHB1, PHC3, PHETA1, PHIP, PHLDB2, PHTF1, PIBF1, PID1, PIEZO1, PIGU, PIGV, PIK3CB, PILRA, PILRB, PIP5K1A, PISD, PITPNM2, PITX2, PITX3, PIWIL1, PJVK, PKD1L3, PKD2L2, PLA2G10, PLA2G15, PLA2G1B, PLA2G4B, PLA2G6, PLCE1, PLCG1, PLCG2, PLCL1, PLCXD2, PLEK, PLEKHA3, PLEKHA7, PLEKHG4B, PLEKHM1, PLG, PLK3, PLN, PLPP3, PLRG1, PMF1, PML, PMVK, PNMA1, PNMT, PNPLA3, POC1B, PODXL, POFUT4, POGLUT3, POGZ, POLE3, POLI, POLN, POMZP3, POP5, POT1, PPCS, PPFIA4, PPIP5K1, PPP1CB, PPP1R1B, PPP1R35, PPP1R36, PPP2R3A, PPP3CB, PPP4R3A, PPRC1, PRAM1, PRDM14, PRDM16, PRDM7, PREX1, PRIM1, PRKD3, PRKRA, PRMT2, PROC, PROCR, PROK1, PROS1, PROX2, PROZ, PRPF3, PRPF6, PRR14L, PRRX1, PRSS3, PRSS53, PRTG, PSD, PSEN1, PSMA3, PSMA5, PSMB1, PSMB4, PSMB5, PSMB7, PSMC3, PSMC3IP, PSMD13, PSMD4, PSMD7, PSME4, PSRC1, PSTPIP1, PTCD1, PTGES3, PTGES3L, PTK2, PTK7, PTPMT1, PTPN11, PTPN22, PTPRJ, PVRIG, PYGO2, QPCTL, QSOX2, QTRT1, R3HCC1L, RAB11B, RAB15, RAB1A, RAB23, RAB25, RAB2B, RAB38, RAB3IL1, RAB5C, RABEP2, RAC1, RAD54B, RAI1, RALGDS, RALY, RANGRF, RAPH1, RAPSN, RASIP1, RBL1, RBM12, RBM15, RBM25, RBM5, RBM6, RCOR1, RDH13, REEP2, REEP3, RELA, REST, RETREG3, REXO4, RFWD3, RFX7, RGL3, RGS19, RHOA, RIBC2, RIC8A, RIIAD1, RILPL2, RIN1, RIOX1, RIPOR1, RMC1, RNASEH2C, RND2, RNF10, RNF11, RNF123, RNF144B, RNF181, RNF43, RORA, RORC, RPA1, RPAP1, RPEL1, RPL27, RPL35A, RPL6, RPL7A, RPLP0, RPN1, RPN2, RPRD1A, RPRD2, RPRML, RPS3, RPS6KA1, RPS6KL1, RPS8, RRP12, RRP1B, RSBN1, RSF1, RSL1D1, RSPH6A, RSRC2, RTEL1, RUNDC1, RUNX1, RUSC1, S1PR5, SACK1C, SAMD10, SAMD4A, SAMD7, SAMD8, SAMHD1, SARS1, SASH1, SBF2, SBNO1, SBSPON, SCAND1, SCARA5, SCARB1, SCGB1C1, SCMH1, SCN10A, SCN5A, SCO2, SCRN3, SCYL3, SDCCAG8, SEC24C, SEC62, SELE, SELL, SELP, SEMA3F, SEMA5A, SENP7, SERPINF1, SERPING1, SERPINH1, SETBP1, SETD1A, SETDB1, SF3B1, SF3B3, SFI1, SFN, SFTPB, SFTPC, SGCB, SH2B1, SH2B3, SH3GL1, SH3PXD2A, SHC1, SHISA4, SIAH1, SIK3, SIPA1, SIRAL2, SIRT3, SIRT4, SIX5, SKI, SKIDA1, SLA2, SLC10A4, SLC12A7, SLC16A4, SLC19A2, SLC20A2, SLC22A1, SLC22A2, SLC22A3, SLC25A28, SLC25A35, SLC25A44, SLC27A2, SLC2A12, SLC2A4RG, SLC2A6, SLC2A9, SLC35A1, SLC35F1, SLC35G2, SLC38A3, SLC39A13, SLC44A2, SLC6A18, SLC6A19, SLC6A3, SLC6A4, SLC7A14, SLC9B1, SLC9B2, SLCO4A1, SLFNL1, SLK, SLX4, SMAD3, SMARCA4, SMC1B, SMC4, SMC6, SMCHD1, SMG6, SMIM43, SMIM8, SMYD4, SNAP91, SNF8, SNORC, SNRNP27, SNRPC, SNRPD2, SNTB2, SNX11, SNX27, SOCS2, SORT1, SOX18, SOX5, SOX7, SPACDR, SPAG4, SPATS2L, SPC24, SPDYA, SPDYE3, SPI1, SPIDR, SPINT2, SPNS1, SPOCD1, SPOCK1, SPON1, SPPL2C, SPPL3, SPRED2, SPTBN5, SRCAP, SREBF1, SRMS, SRR, SRSF9, SSC4D, SSH1, SSH2, SSPN, SSTR4, ST3GAL2, ST3GAL4, STAB1, STAB2, STAG1, STAG3, STARD6, STH, STK31, STKLD1, STMN3, STN1, STX19, STX1B, STX4, STXBP5, SULT1A1, SULT1A2, SUN1, SURF1, SURF2, SURF4, SURF6, SUSD2, SWAP70, SWSAP1, SWT1, SYCE3, SYK, SYMPK, SYN3, SYNE2, SYNGR1, SYNGR2, SYNPO2, SYNPO2L, TAB1, TACR2, TADA2B, TAF1A, TARS2, TASOR2, TBC1D12, TBC1D14, TBP, TBX20, TBX5, TC2N, TCF21, TCL1A, TCL1B, TCTA, TDRKH, TENT2, TENT4B, TENT5B, TENT5C, TERF1, TERF2, TERT, TEX9, TFPI, TGFB1, TGFB2, TGM1, TGS1, THADA, THAP9, THBD, THBS2, THOC5, THRB, TIMM29, TIMP3, TK1, TLCD5, TLDC2, TMED1, TMED10, TMED6, TMEM106A, TMEM106B, TMEM107, TMEM116, TMEM150A, TMEM170A, TMEM258, TMEM265, TMEM40, TMEM68, TMEM88, TMEM91, TMOD4, TNFRSF6B, TNFSF12, TNFSF13, TNPO3, TNS1, TOM1, TOM1L2, TOMM40, TOMM40L, TOP1, TOX4, TP53INP2, TPD52L2, TRAFD1, TRAIP, TRAP1, TRAPPC14, TRIAP1, TRIM49B, TRIM59, TRIM64C, TRIM65, TRMT61B, TRNP1, TRPC3, TRPC4AP, TSC22D4, TSPAN14, TSPAN15, TSPAN3, TSPYL6, TSR1, TST, TTC39A, TTLL6, TTN, TUBA8, TUFM, TULP1, TWIST1, TXNL4B, TYMP, TYMS, TYRO3, TYW5, UBA7, UBAP1, UBAP2, UBC, UBE2D2, UBE2D3, UBE2R2, UBE2V2, UBE2Z, UBN1, UCKL1, UFL1, UHRF1, UNC13D, UNC80, UNK, UPK3B, UQCC1, UQCC5, UQCC6, UROC1, USP34, USP36, USP39, USP50, USP53, USP54, USP7, USP8, UST, UTF1, UTP18, UTP4, VAMP2, VAMP5, VAMP8, VANGL1, VAT1, VEGFA, VENTX, VEZT, VIRMA, VKORC1, VPS11, VPS37B, VPS4A, VPS72, VWF, WAC, WASL, WBP2, WBP4, WDR1, WDR12, WDR43, WEE1, WIPF1, WIPI1, WNT2, WNT3, WNT8A, WT1, WWP2, XBP1, XCL1, XCL2, XPO1, XPO6, XPO7, XXYLT1, YES1, YIPF2, YLPM1, YWHAE, YY1AP1, ZAR1, ZBTB1, ZBTB25, ZBTB38, ZBTB4, ZBTB46, ZBTB48, ZBTB7B, ZC2HC1C, ZC3HC1, ZCCHC8, ZCWPW1, ZDHHC18, ZEB2, ZFAND3, ZFHX3, ZFP36L2, ZFPM1, ZFPM2, ZFYVE1, ZGPAT, ZHX3, ZIM2, ZMYND12, ZNF208, ZNF236, ZNF257, ZNF292, ZNF304, ZNF385D, ZNF394, ZNF408, ZNF436, ZNF462, ZNF469, ZNF475, ZNF512B, ZNF547, ZNF589, ZNF607, ZNF629, ZNF646, ZNF652, ZNF664, ZNF668, ZNF676, ZNF729, ZNF789, ZNF827, ZNF831, ZNF98, ZP3, ZPBP2, ZPR1, ZSWIM8
Column: 41467_2025_63707_MOESM15_ESM.xlsx-Supplementary_Data_13-Unnamed_1

Genes (1628): A4GALT, A4GNT, AAGAB, AAK1, AAMDC, AARS1, AARSD1, ABCA1, ABCB9, ABCC2, ABCG5, ABCG8, ABHD10, ABHD16B, ABHD17C, ABI2, ABO, ACAD10, ACAP1, ACAT1, ACER2, ACOT2, ACOT4, ACOT6, ACP2, ACSS2, ACTL10, ACTR10, ACTRT3, ACYP1, ACYP2, ADAM15, ADAMTS13, ADAMTS7, ADAMTSL2, ADAMTSL4, ADAP1, ADCY7, ADM, AFMID, AGAP5, AGO2, AGPAT4, AGPS, AHCY, AHSG, AIDA, AKAP13, AKAP5, AKAP6, AKT3, ALDH2, ALOXE3, AMIGO3, AMT, AMZ1, ANGPTL4, ANKRD13B, ANKRD6, ANTKMT, ANXA4, ANXA9, AOC1, AOPEP, AP1M2, AP4B1, AP5B1, APEH, APOA1, APOA2, APOA5, APOB, APOBR, APOC1, APOE, APOL3, AQP11, ARFGAP1, ARFGAP2, ARFRP1, ARHGAP1, ARHGAP10, ARHGAP15, ARHGAP27, ARHGAP42, ARHGEF12, ARHGEF15, ARHGEF26, ARHGEF28, ARID1A, ARID4A, ARL13B, ARL14, ARL17B, ARL6IP4, ARLN, ARMC8, ARMH1, ARMH3, ARMS2, ARNT, ARSA, ARVCF, AS3MT, ASAH1, ASB13, ASB3, ASH1L, ASPNAT, ASZ1, ATG13, ATG4D, ATIC, ATM, ATOX1, ATP1B1, ATP2A1, ATP2B1, ATP5F1B, ATP5MC1, ATP5MF, ATP6V0A1, ATP8B4, ATPAF2, ATXN1, ATXN2, ATXN2L, ATXN7, ATXN7L2, AURKB, AXL, B3GNT8, B9D2, BAIAP2L2, BAMBI, BANP, BAZ2A, BBS7, BCAM, BCAP29, BCAR1, BCAS3, BCKDHA, BCL2L15, BCL7C, BEST3, BEST4, BET1L, BFAR, BGLAP, BHLHE41, BICRA, BLTP3A, BLZF1, BMAL1, BMP1, BNIP1, BOLL, BORCS6, BORCS7, BRAP, BRCA1, BRD3, BRD8, BROX, BSN, BTBD16, BTBD19, BUD13, C11orf65, C12orf43, C16orf86, C18orf54, C19orf38, C1GALT1, C1QTNF4, C1S, C1orf167, C1orf185, C1orf54, C20orf173, C2orf68, C2orf69, C3orf22, C3orf80, C5, C6orf163, C9orf43, CABIN1, CACFD1, CACNB2, CALCRL, CAMK2D, CAMK2G, CAMKV, CAMP, CAND2, CARF, CARM1, CARMIL2, CASQ2, CASTOR1, CASZ1, CATSPER2, CATSPERB, CAV1, CAV2, CAVIN1, CAVIN4, CBX1, CBX5, CCDC117, CCDC141, CCDC181, CCDC62, CCDC78, CCDC88C, CCDC92, CCDC97, CCNA2, CCT2, CD248, CD93, CDA, CDC123, CDC23, CDC25A, CDC25C, CDH13, CDHR4, CDK12, CDK2AP1, CDK3, CDK6, CDKN1A, CDKN1B, CDKN2A, CDKN2B, CDKN2C, CDKN2D, CDV3, CELF1, CELF3, CELSR2, CENPQ, CENPW, CEP250, CEP68, CEP70, CEP85L, CERS2, CETP, CFAP184, CFAP410, CFAP58, CFDP1, CFL2, CFTR, CGA, CHAC2, CHAF1A, CHCHD1, CHD1L, CHD3, CHKB, CHMP3, CHPT1, CHST13, CHST6, CHTF8, CHURC1, CIART, CIMAP1A, CIMAP1B, CIMIP6, CISD2, CKAP5, CKS1B, CLCN6, CLEC18A, CLIP1, CLN3, CLNS1A, CLPTM1L, CLUL1, CMIP, CMTM5, CNEP1R1, CNNM2, CNRIP1, COASY, COG4, COG5, COG8, COL17A1, COL4A1, COL4A2, COPS4, COPZ1, COQ5, CORO6, COX15, COX6A1, CPEB4, CPLX4, CPNE1, CPSF4, CPT1B, CREB5, CREBRF, CRHR1, CRIM1, CRK, CSNK1G3, CSTPP1, CTAGE1, CTC1, CTCF, CTF1, CTPS1, CTRB1, CTRB2, CTSH, CTSK, CTSS, CUEDC2, CUL4A, CUL5, CUTC, CUX2, CWH43, CXXC5, CYB561D1, CYB5B, CYB5D1, CYP17A1, CYP20A1, CYP26A1, CYP27C1, CYP2C18, CYP46A1, CYP4V2, CYTH1, DAG1, DAGLB, DBH, DCAF12, DCAF4, DCBLD1, DCHS2, DCLRE1B, DCST1, DCST2, DCUN1D4, DDB2, DDX19A, DDX19B, DDX6, DEFB125, DEK, DGKZ, DHFR2, DHODH, DHX36, DHX38, DHX40, DHX58, DIDO1, DIS3, DLST, DMAC2, DMPK, DMRT1, DMWD, DNAH10, DNAH2, DNAJC5, DNAL1, DNASE1, DNM2, DNMT3A, DOCK9, DOK2, DOK3, DOT1L, DPF3, DPH1, DPT, DRC3, DRC4, DRC9, DRG2, DSN1, DTX2, DUS2, DUS4L, DUSP13B, DYNAP, DYNLL1, DYNLRB1, DYNLT4, E2F2, ECH1, ECM1, EDC4, EDEM2, EDNRA, EEF1A2, EFNA4, EGR1, EHBP1, EHD4, EIF2B2, EIF2S2, EIF5A, EIF6, ELAC1, ELAVL2, ELL3, ELOVL3, EMILIN3, EML1, ENG, ENOSF1, ENPEP, ENSA, ENTPD7, EPC1, EPHA3, EPOR, EPS15, ERAP2, ERBB2, ERBB4, ERCC3, ERGIC3, ERICH4, ERLEC1, ERP29, ESR2, ESRP1, ESYT3, EVPL, EVX2, EXOSC5, EXOSC6, EXOSC9, EXPH5, F10, F11, F12, F2, F2RL1, F2RL3, F5, F7, FA2H, FABP2, FADS1, FADS2, FADS3, FAIM, FAM107B, FAM117B, FAM13B, FAM149A, FAM168A, FAM177B, FAM180B, FAM221A, FAM43B, FAM53C, FANCC, FBF1, FBN2, FBRSL1, FBXL19, FBXO32, FBXO46, FCER1G, FCF1, FCGR2A, FCHO1, FCSK, FEN1, FER, FES, FEZ2, FGA, FGB, FGD5, FGD6, FGF17, FGF21, FGF5, FGF8, FGG, FGL1, FHL3, FHL5, FIRRM, FKBP7, FLI1, FLT1, FN1, FNDC11, FNDC3B, FNTB, FOXA3, FOXC1, FOXC2, FOXL1, FOXP2, FOXQ1, FRMD4B, FRMD5, FRYL, FSBP, FTO, FURIN, FUT1, FUT2, G3BP1, GAB1, GAB4, GAL3ST4, GALNT2, GALNT4, GATA2, GATC, GBF1, GBGT1, GCK, GDF15, GDF5, GDI2, GDPD5, GEN1, GET4, GFI1B, GFOD2, GFRA3, GGCX, GGT7, GHDC, GHRH, GID4, GIGYF2, GIP, GIPR, GIT1, GJA5, GJA8, GJB7, GLG1, GLRA1, GLYR1, GMCL1, GMDS, GMEB2, GMPPB, GNA12, GNAI3, GNAT1, GNB4, GOLGA6A, GOLPH3L, GOPC, GP6, GPATCH3, GPC2, GPN2, GPR146, GPR149, GPR155, GPR160, GPR22, GPR37, GPR75, GPR84, GPS2, GPX1, GPX2, GRB7, GRK5, GRPEL1, GSDMA, GSDMB, GSPT1, GSS, GSTO1, GSTO2, GSTT2B, GTF2I, GTF2IRD2, GUCY1A1, GUCY1B1, GXYLT2, GYPC, H3-3B, HAGHL, HAND2, HAS3, HAUS3, HBB, HBD, HBP1, HCN4, HDDC2, HDGFL1, HEATR3, HEATR4, HECTD4, HELLS, HELZ2, HERC1, HES7, HGFAC, HHEX, HHIPL1, HHIPL2, HIC1, HIP1R, HIPK1, HIPK3, HIVEP2, HMBS, HMGCR, HMGXB4, HNF1A, HNRNPA0, HNRNPA1, HNRNPR, HNRNPUL1, HORMAD1, HOXD11, HOXD12, HOXD13, HP, HPR, HPS6, HSD17B12, HSD17B6, HSD3B7, HSF2BP, HSF5, HSP90B1, HSPA4, HSPB9, HTRA1, HYOU1, ICA1L, IFI35, IFITM5, IFT38, IFT70B, IFT80, IGF1R, IGF2BP1, IGF2R, IL25, IL27, IL34, IL40, IL6R, ILF3, ILRUN, INA, ING1, INKA1, INO80, INPP5B, INTS4, IP6K1, IP6K2, IPO9, IRAK1BP1, IREB2, IRF5, ITCH, ITPKA, ITPR2, ITPRIP, IVNS1ABP, IWS1, IZUMO1, JCAD, JMJD1C, JMJD7, KALRN, KANK2, KANSL1, KAT2A, KAT5, KBTBD4, KBTBD6, KBTBD7, KCND3, KCNH2, KCNIP2, KCNJ13, KCNJ5, KCNK5, KCNN2, KCNN3, KDF1, KDM3A, KDM3B, KDM4B, KDM6B, KIAA0040, KIAA1755, KIF20A, KIF2C, KIF3C, KIFAP3, KITLG, KLHDC7B, KLHL3, KLHL35, KLKB1, KMT5A, KNG1, KNTC1, KPNA4, KRI1, L3MBTL3, LAMP1, LAMTOR2, LAMTOR4, LAMTOR5, LAT, LDLR, LHX3, LIME1, LIMS2, LIN54, LINGO4, LIPA, LIPC, LKAAEAR1, LMF2, LMLN, LMOD1, LMOD2, LNPEP, LONP2, LOX, LOXL1, LOXL4, LPA, LPCAT1, LPIN3, LPL, LRCH1, LRP4, LRRC10, LRRC25, LRRC31, LRRC34, LRRC37A, LRRC66, LRRIQ4, LTK, LYRM4, MAD2L1, MADD, MAFF, MAGI3, MAIP1, MAMSTR, MAN2A2, MANEAL, MAP1LC3A, MAP1S, MAP2, MAP3K11, MAP3K2, MAPK8IP2, MAPKAPK5, MAPKBP1, MAPT, MARCHF1, MARK3, MARS2, MAT2A, MATR3, MAX, MBD2, MBTD1, MCF2L, MCL1, MCM4, MECOM, MED1, MED18, MED22, MEF2D, MEPCE, METRN, METTL16, METTL18, METTL3, MEX3C, MFN1, MGA, MGAT3, MIA3, MIDEAS, MIEN1, MIOX, MLH3, MLKL, MLLT10, MLX, MMP12, MMP24, MMP3, MNS1, MOB4, MON1A, MORF4L1, MORN1, MPHOSPH6, MPHOSPH9, MPST, MRAS, MROH8, MRPL38, MRPS21, MSL2, MSS51, MST1, MST1R, MSTO1, MTAP, MTCH2, MTCL1, MTCL2, MTHFD1, MTHFR, MTRFR, MTUS2, MXD1, MXD4, MYBPC3, MYBPHL, MYH11, MYH6, MYH7, MYH7B, MYL2, MYMK, MYNN, MYO15A, MYO18B, MYO1C, MYO1F, MYO7B, MYO9B, MYOCD, MYOG, MYOT, MYOZ1, MYOZ2, MYRF, MYT1, NAA25, NAA38, NACA, NAF1, NAGLU, NAT2, NAV1, NAV2, NBEA, NBEAL1, NBR1, NCAPG2, NCAPH2, NCK1, NCOA6, NCOR2, NDRG3, NDST2, NDUFA12, NDUFAF6, NDUFAF7, NDUFS3, NECTIN2, NEFH, NEK6, NEK9, NEO1, NEURL1, NEURL4, NEUROD2, NEUROG3, NFAT5, NFATC2IP, NFATC3, NFE2, NFKB2, NFS1, NFYC, NICN1, NIP7, NIPSNAP1, NKX2-3, NKX2-5, NLRC3, NLRP6, NME2, NME5, NME7, NME9, NMS, NOA1, NOLC1, NOS3, NPAT, NPBWR2, NPC1, NPIPB6, NPM2, NPM3, NPPB, NPY1R, NPY5R, NR0B2, NR1H3, NR2C1, NR3C1, NRAP, NRBF2, NRN1L, NRP1, NSF, NSRP1, NSUN3, NT5C2, NT5DC2, NTAN1, NTMT2, NUCKS1, NUCLEOLIN, NUDC, NUMB, NYAP1, NYNRIN, OASL, OBP2B, OCIAD1, OCIAD2, OGA, OGFOD2, OIT3, OLFML3, OPRL1, OR4B1, OR51V1, OR5AP2, OR5T1, OR8J1, OR8K1, OR8U1, OR8U3, ORAI3, ORMDL3, OSM, OVCA2, OVOL1, PABPC4, PACSIN3, PAFAH1B1, PAIP2, PAPLN, PAPOLA, PARD6G, PARN, PARP1, PBXIP1, PCCB, PCGF6, PCID2, PCM1, PCNX3, PCSK9, PDCD2, PDE1A, PDE3A, PDE5A, PDE8A, PDF, PDIA3, PDLIM7, PDPR, PDS5B, PEG3, PER1, PEX26, PFAS, PGAP3, PGF, PGGHG, PGP, PGPEP1, PHACTR1, PHB1, PHC3, PHETA1, PHIP, PHLDB2, PHTF1, PIBF1, PID1, PIEZO1, PIGU, PIGV, PIK3CB, PILRA, PILRB, PIP5K1A, PISD, PITPNM2, PITX2, PITX3, PIWIL1, PJVK, PKD1L3, PKD2L2, PLA2G10, PLA2G15, PLA2G1B, PLA2G4B, PLA2G6, PLCE1, PLCG1, PLCG2, PLCL1, PLCXD2, PLEK, PLEKHA3, PLEKHA7, PLEKHG4B, PLEKHM1, PLG, PLK3, PLN, PLPP3, PLRG1, PMF1, PML, PMVK, PNMA1, PNMT, PNPLA3, POC1B, PODXL, POFUT4, POGLUT3, POGZ, POLE3, POLI, POLN, POMZP3, POP5, POT1, PPCS, PPFIA4, PPIP5K1, PPP1CB, PPP1R1B, PPP1R35, PPP1R36, PPP2R3A, PPP3CB, PPP4R3A, PPRC1, PRAM1, PRDM14, PRDM16, PRDM7, PREX1, PRIM1, PRKD3, PRKRA, PRMT2, PROC, PROCR, PROK1, PROS1, PROX2, PROZ, PRPF3, PRPF6, PRR14L, PRRX1, PRSS3, PRSS53, PRTG, PSD, PSEN1, PSMA3, PSMA5, PSMB1, PSMB4, PSMB5, PSMB7, PSMC3, PSMC3IP, PSMD13, PSMD4, PSMD7, PSME4, PSRC1, PSTPIP1, PTCD1, PTGES3, PTGES3L, PTK2, PTK7, PTPMT1, PTPN11, PTPN22, PTPRJ, PVRIG, PYGO2, QPCTL, QSOX2, QTRT1, R3HCC1L, RAB11B, RAB15, RAB1A, RAB23, RAB25, RAB2B, RAB38, RAB3IL1, RAB5C, RABEP2, RAC1, RAD54B, RAI1, RALGDS, RALY, RANGRF, RAPH1, RAPSN, RASIP1, RBL1, RBM12, RBM15, RBM25, RBM5, RBM6, RCOR1, RDH13, REEP2, REEP3, RELA, REST, RETREG3, REXO4, RFWD3, RFX7, RGL3, RGS19, RHOA, RIBC2, RIC8A, RIIAD1, RILPL2, RIN1, RIOX1, RIPOR1, RMC1, RNASEH2C, RND2, RNF10, RNF11, RNF123, RNF144B, RNF181, RNF43, RORA, RORC, RPA1, RPAP1, RPEL1, RPL27, RPL35A, RPL6, RPL7A, RPLP0, RPN1, RPN2, RPRD1A, RPRD2, RPRML, RPS3, RPS6KA1, RPS6KL1, RPS8, RRP12, RRP1B, RSBN1, RSF1, RSL1D1, RSPH6A, RSRC2, RTEL1, RUNDC1, RUNX1, RUSC1, S1PR5, SACK1C, SAMD10, SAMD4A, SAMD7, SAMD8, SAMHD1, SARS1, SASH1, SBF2, SBNO1, SBSPON, SCAND1, SCARA5, SCARB1, SCGB1C1, SCMH1, SCN10A, SCN5A, SCO2, SCRN3, SCYL3, SDCCAG8, SEC24C, SEC62, SELE, SELL, SELP, SEMA3F, SEMA5A, SENP7, SERPINF1, SERPING1, SERPINH1, SETBP1, SETD1A, SETDB1, SF3B1, SF3B3, SFI1, SFN, SFTPB, SFTPC, SGCB, SH2B1, SH2B3, SH3GL1, SH3PXD2A, SHC1, SHISA4, SIAH1, SIK3, SIPA1, SIRAL2, SIRT3, SIRT4, SIX5, SKI, SKIDA1, SLA2, SLC10A4, SLC12A7, SLC16A4, SLC19A2, SLC20A2, SLC22A1, SLC22A2, SLC22A3, SLC25A28, SLC25A35, SLC25A44, SLC27A2, SLC2A12, SLC2A4RG, SLC2A6, SLC2A9, SLC35A1, SLC35F1, SLC35G2, SLC38A3, SLC39A13, SLC44A2, SLC6A18, SLC6A19, SLC6A3, SLC6A4, SLC7A14, SLC9B1, SLC9B2, SLCO4A1, SLFNL1, SLK, SLX4, SMAD3, SMARCA4, SMC1B, SMC4, SMC6, SMCHD1, SMG6, SMIM43, SMIM8, SMYD4, SNAP91, SNF8, SNORC, SNRNP27, SNRPC, SNRPD2, SNTB2, SNX11, SNX27, SOCS2, SORT1, SOX18, SOX5, SOX7, SPACDR, SPAG4, SPATS2L, SPC24, SPDYA, SPDYE3, SPI1, SPIDR, SPINT2, SPNS1, SPOCD1, SPOCK1, SPON1, SPPL2C, SPPL3, SPRED2, SPTBN5, SRCAP, SREBF1, SRMS, SRR, SRSF9, SSC4D, SSH1, SSH2, SSPN, SSTR4, ST3GAL2, ST3GAL4, STAB1, STAB2, STAG1, STAG3, STARD6, STH, STK31, STKLD1, STMN3, STN1, STX19, STX1B, STX4, STXBP5, SULT1A1, SULT1A2, SUN1, SURF1, SURF2, SURF4, SURF6, SUSD2, SWAP70, SWSAP1, SWT1, SYCE3, SYK, SYMPK, SYN3, SYNE2, SYNGR1, SYNGR2, SYNPO2, SYNPO2L, TAB1, TACR2, TADA2B, TAF1A, TARS2, TASOR2, TBC1D12, TBC1D14, TBP, TBX20, TBX5, TC2N, TCF21, TCL1A, TCL1B, TCTA, TDRKH, TENT2, TENT4B, TENT5B, TENT5C, TERF1, TERF2, TERT, TEX9, TFPI, TGFB1, TGFB2, TGM1, TGS1, THADA, THAP9, THBD, THBS2, THOC5, THRB, TIMM29, TIMP3, TK1, TLCD5, TLDC2, TMED1, TMED10, TMED6, TMEM106A, TMEM106B, TMEM107, TMEM116, TMEM150A, TMEM170A, TMEM258, TMEM265, TMEM40, TMEM68, TMEM88, TMEM91, TMOD4, TNFRSF6B, TNFSF12, TNFSF13, TNPO3, TNS1, TOM1, TOM1L2, TOMM40, TOMM40L, TOP1, TOX4, TP53INP2, TPD52L2, TRAFD1, TRAIP, TRAP1, TRAPPC14, TRIAP1, TRIM49B, TRIM59, TRIM64C, TRIM65, TRMT61B, TRNP1, TRPC3, TRPC4AP, TSC22D4, TSPAN14, TSPAN15, TSPAN3, TSPYL6, TSR1, TST, TTC39A, TTLL6, TTN, TUBA8, TUFM, TULP1, TWIST1, TXNL4B, TYMP, TYMS, TYRO3, TYW5, UBA7, UBAP1, UBAP2, UBC, UBE2D2, UBE2D3, UBE2R2, UBE2V2, UBE2Z, UBN1, UCKL1, UFL1, UHRF1, UNC13D, UNC80, UNK, UPK3B, UQCC1, UQCC5, UQCC6, UROC1, USP34, USP36, USP39, USP50, USP53, USP54, USP7, USP8, UST, UTF1, UTP18, UTP4, VAMP2, VAMP5, VAMP8, VANGL1, VAT1, VEGFA, VENTX, VEZT, VIRMA, VKORC1, VPS11, VPS37B, VPS4A, VPS72, VWF, WAC, WASL, WBP2, WBP4, WDR1, WDR12, WDR43, WEE1, WIPF1, WIPI1, WNT2, WNT3, WNT8A, WT1, WWP2, XBP1, XCL1, XCL2, XPO1, XPO6, XPO7, XXYLT1, YES1, YIPF2, YLPM1, YWHAE, YY1AP1, ZAR1, ZBTB1, ZBTB25, ZBTB38, ZBTB4, ZBTB46, ZBTB48, ZBTB7B, ZC2HC1C, ZC3HC1, ZCCHC8, ZCWPW1, ZDHHC18, ZEB2, ZFAND3, ZFHX3, ZFP36L2, ZFPM1, ZFPM2, ZFYVE1, ZGPAT, ZHX3, ZIM2, ZMYND12, ZNF208, ZNF236, ZNF257, ZNF292, ZNF304, ZNF385D, ZNF394, ZNF408, ZNF436, ZNF462, ZNF469, ZNF475, ZNF512B, ZNF547, ZNF589, ZNF607, ZNF629, ZNF646, ZNF652, ZNF664, ZNF668, ZNF676, ZNF729, ZNF789, ZNF827, ZNF831, ZNF98, ZP3, ZPBP2, ZPR1, ZSWIM8
Column: 41467_2025_63707_MOESM15_ESM.xlsx-Supplementary_Data_13-Unnamed_2

Genes (569): A4GNT, AAMDC, AARSD1, ABCB9, ABHD17C, ABO, ACAD10, ACAP1, ACAT1, ACOT4, ACP2, ACSS2, ADAMTS7, AFG2A, AGBL2, ALDH2, AMBRA1, AMT, AOPEP, AP4B1, AP4M1, APEH, APOB, AQP11, AQP7, ARFRP1, ARHGAP1, ARHGEF26, ARL3, ARL4D, ARL6IP4, ARMH3, ARMS2, ARPC1B, ARSA, ASAH1, ASAP3, ATM, ATP2B1, ATP5MF, ATP8B4, B9D2, BAG2, BBS7, BCAR1, BCL2L15, BEST3, BET1L, BMERB1, BMP8A, BNIP1, BRCA1, BSN, BTBD19, BUD13, C12orf43, C18orf54, C1QTNF4, C1orf74, C2orf69, C3orf62, CACFD1, CACNA2D2, CALHM2, CAMK2D, CAMSAP2, CARF, CAV1, CAV2, CBX5, CCDC127, CCDC154, CCDC158, CCDC88C, CCDC97, CDA, CDHR4, CDK2AP1, CDK3, CEBPA, CELF1, CENPQ, CEP68, CEP70, CFAP43, CFDP1, CFL2, CHAF1A, CHD3, CHKB, CHMP3, CHRNA4, CHRNA5, CHURC1, CIMAP1B, CIMIP6, CLCN6, CLCN7, CLIP1, CLN3, CLNS1A, CNPY4, CNRIP1, COG4, COG5, COL17A1, COL7A1, COQ5, CPSF4, CPT1B, CRK, CRLF3, CSF3, CSTPP1, CTC1, CTSH, CTU2, CWH43, CYP2A6, CYP2C19, CYP2C8, CYP3A5, DAG1, DARS1, DCAF4, DCLRE1B, DCST2, DDB2, DDX19A, DDX59, DEK, DGKQ, DHX30, DIPK1A, DNAJC18, DNAJC5, DOK2, DPEP3, DPF3, DPT, DTX2, DYNLRB1, DYNLT4, EDEM2, EHBP1, EHD4, EIF5A, EIF6, ENTREP3, ERP29, ESR2, ESYT3, EXOC3L2, EXOSC6, EXOSC9, F2, F5, FAIM, FAM117B, FAM177B, FAM221A, FBF1, FBRSL1, FBXL20, FCGR2B, FES, FGD6, FGF17, FHL5, FIRRM, FKBP7, FNTB, FSBP, FUBP1, FURIN, GALK1, GALNT4, GATA6, GATC, GEN1, GFRA2, GGCX, GGT7, GIGYF2, GLMP, GLYCTK, GMEB2, GMPPB, GNL3, GPC2, GPR160, GPX1, GRPEL1, GSDMB, GSS, GUCY1A1, HEATR3, HECTD4, HELLS, HHEX, HHIPL2, HIPK1, HMBS, HNRNPA1, HSD3B7, HSPA4, HVCN1, HYAL3, HYKK, ICA1L, IDUA, IFI35, IHO1, IL27, INA, INKA1, INTS4, IP6K1, IP6K2, IPO9, IREB2, IRF5, ITCH, ITIH1, ITIH4, JMJD7, KAT8, KBTBD6, KBTBD7, KCNS3, KDM1A, KDM1B, KDM6B, KMT5A, KPNA4, L3MBTL3, LAMB2, LAMTOR4, LAT, LCAT, LIME1, LMF2, LMOD1, LPL, LRP4, LRRC37A, LTK, MADD, MAGI3, MAIP1, MAP1LC3A, MAPK8IP2, MAPKAPK5, MAPKBP1, MARCHF2, MAT2A, MAX, MBD2, MCM4, MCM6, METTL18, MGA, MIA3, MLEC, MLKL, MMP24, MMUT, MON1A, MORF4L1, MPHOSPH6, MPHOSPH9, MPND, MRAS, MRPL38, MST1, MST1R, MTHFD1, MTHFR, MTRFR, MYBPC3, MYH7B, MYL2, MYRF, NAA25, NAA38, NAA80, NBEAL1, NBR1, NCAPH2, NCOA6, NDE1, NDRG3, NDUFAF1, NDUFS3, NECTIN2, NEK4, NEK6, NEURL4, NFATC2IP, NFE2, NICN1, NIP7, NLRC3, NPAT, NPM3, NPPA, NR1H3, NT5C2, NT5DC2, NUDT2, NUP160, NUPR1, NYAP1, OASL, OCIAD1, OGFOD2, OIP5, OLFML3, OPRL1, ORMDL3, OXCT2, PABPC4, PAFAH1B1, PAQR6, PARD6A, PCCB, PCM1, PDCD11, PDF, PDGFD, PDPR, PDXDC1, PEX6, PFAS, PGAP3, PHACTR1, PHETA1, PIBF1, PIGU, PIK3CB, PILRA, PILRB, PITX3, PLA2G4B, PLCE1, PLEK, PLEKHG3, PLEKHH2, PMF1, PML, PNMT, POC1B, POLI, POP5, PPP1CB, PPP1R1B, PPP1R36, PRAM1, PRMT7, PROB1, PROCR, PRPF40A, PRPF6, PRSS53, PSEN1, PSMA4, PSMB7, PSMC3, PTPMT1, PTPRJ, QRICH1, RAB11FIP4, RAB15, RAB23, RAB38, RAD51AP2, RAD54B, RAD9A, RAPSN, RASGRP1, RBL1, RBM5, RBM6, REST, RFWD3, RFX7, RHBDD2, RHOA, RIBC2, RIC8A, RILPL2, RIOX1, RMP24, RND2, RNF123, RNF144B, RNF166, RPA1, RPAP1, RPL27, RPN1, RPRD1A, RSRC2, RTEL1, RUNDC1, SAMHD1, SATB2, SBNO1, SBSPON, SCHIP1, SCO2, SCYL3, SELE, SELL, SELP, SEMA3F, SEMA4A, SERPINF1, SETD1A, SF3B3, SFXN2, SGF29, SH2B1, SH2B3, SH3PXD2A, SHROOM3, SIRAL2, SLC10A4, SLC12A4, SLC12A7, SLC16A13, SLC22A3, SLC25A44, SLC26A1, SLC26A4, SLC27A2, SLC2A4RG, SLC2A6, SLC37A4, SLC38A3, SLC39A13, SLC44A2, SLC9A5, SLK, SMC1B, SMC4, SMC6, SMG5, SMG6, SMIM43, SMYD4, SNRNP35, SNTB2, SPACDR, SPATA24, SPATS2L, SPDYA, SPNS1, SPOCD1, SPTBN5, SRR, ST3GAL4, STAG3, STBD1, STING1, STMN3, STN1, STOML1, STX1B, SULT1A1, SULT1A2, SURF1, SURF6, SWAP70, SYNE2, SYNGR2, TAF1A, TBC1D32, TCEA2, TCEA3, TCF21, TCTA, TEC, TEN1, TERF2, TES, TGFB1, TGIF2, TGS1, TIPARP, TK1, TLDC2, TMED6, TMEM106A, TMEM116, TMEM150A, TMEM170A, TMEM68, TMEM79, TMEM91, TNPO3, TOGARAM2, TOMM40L, TP53INP2, TPMT, TRADD, TRAF3IP3, TRAFD1, TRAPPC14, TRIM4, TRIM47, TRIM59, TRIM65, TRMT61B, TRPC4AP, TSC22D4, TSNAXIP1, TSPAN15, TTLL12, TUFM, TYMP, TYRO3, TYW5, UBA7, UBAP1, UBAP2, UBXN4, UBXN6, UCKL1, UFL1, UNC13D, UNK, UQCC1, USP28, USP36, USP39, VAMP5, VAT1, VIRMA, VKORC1, VPS11, VPS4A, VSNL1, WDR6, WWP2, XPO7, ZAR1, ZBTB1, ZBTB25, ZBTB38, ZBTB4, ZBTB7B, ZCCHC7, ZCCHC8, ZCWPW1, ZFYVE1, ZKSCAN1, ZNF10, ZNF208, ZNF236, ZNF257, ZNF408, ZNF436, ZNF646, ZNF668, ZNF98, ZP3, ZPR1, ZSCAN21
Column: 41467_2025_63707_MOESM17_ESM.xlsx-Supplementary_Data_15-Unnamed_2; 41467_2025_63707_MOESM17_ESM.xlsx-Supplementary_Data_15-Unnamed_3

Paper: PMC12485159 (part 2 of 4)
